Paper: PMC7081352
Source: Rummagene, which extracts columns of genes from supplementary tables. Genes are given as human symbols even where the study used another organism, and not in the table's order.

Column: 41467_2020_15303_MOESM23_ESM.xlsx-Supplementary_Figure_1-115_114
Genes (253): SMOC1, PHB1, LRP1, FLNC, RPN1, UBE2M, ANXA6, PLEC, P4HB, GGT1, VDAC3, MCCC1, P3H1, SLC44A1, FLNB, DAG1, ADAM9, G6PD, EGFR, KPNB1, EEF1A1, EFNB2, RAB5C, SFPQ, VDAC2, DDOST, PTPRF, LAMC1, SMC4, TIMM50, ANO6, PHB2, ALG9, PDIA4, H2AX, MRC2, GPC1, MEGF9, SLC30A1, TLN1, TPBG, MLH1, SCN2A, CHD4, EPHB2, NAA10, CD55, SSBP1, CD9, MYOF, MATR3, FLOT2, HTRA1, MSH2, RAN, FAS, ANXA2, CCN1, CDCP1, PABPC3, FN1, AXL, TMX1, PCNA, MPZL1, DDX6, ASPH, AHSG, NEGR1, HSPA9, TECR, TMOD3, LDHA, PPIB, DSG2, EPHB4, PGAM5, ACTN1, NPM1, PCBP1, RAB1B, DPM3, BCAM, EIF3G, DCD, PTGR1, CLMP, RBM15, CBS, CSRP1, RAB14, DDX5, NONO, PSMD3, TES, PDIA6, RAB5A, NPTN, KIF5B, PSMG1, LTBP2, JAGN1, CALR, HM13, MICA, NSUN2, HNRNPK, TSFM, ABCF1, PPIA, HADHA, RGS11, CD44, MCM6, ITIH2, EDIL3, TRIO, RTN4, SERPINE1, CKAP4, ALCAM, CD109, MCM3, RBP2, CPT1A, LMAN2, ARF4, GAS1, ARF5, FLNA, DHX9, ACACA, TFRC, COTL1, FBN1, NUMA1, ARCN1, G3BP1, PTK7, SPTBN1, EWSR1, VASP, CD151, RCC2, SCRIB, SRP68, SNRPD2, ENPP1, DDX21, MCAM, C6orf58, BCAP31, ALDH18A1, CALD1, PXDN, MYH9, HNRNPM, SND1, PTPRK, BST2, RPL14, HSD17B10, WLS, PCCA, MAP4, PRKDC, HBB, ACLY, PODXL, AP2M1, ODR4, DDX3X, PCCB, PRDX6, GANAB, CD276, AGPS, ECE1, RHOA, TPM3, HNRNPU, VASN, PTGFRN, PLAUR, STAT1, KHSRP, FOLR1, PDIA3, MCM5, MYH10, TADA2A, MGST1, B3GALT4, ARF1, S100A6, ANKH, MET, CD58, BASP1, IGF1R, IGF2R, XRN2, TPM2, EEF1G, MYADM, LAMA4, ANXA1, SF3B1, LDLR, TKT, HSPB1, PRDX1, EEF2, CD59, LMNA, PRDX2, CD47, AIFM1, MYL6, PVR, TPM1, PELO, MCM7, TPR, NPR3, EIF3B, CAPZB, UQCRC2, GTF2I, NRP1, BTAF1, CD99, EPHA4, LAMP1, RACK1, TUFM, L1CAM, COPB1, HUWE1, SDC2, NKRF, RAB10, EMD, PTPRJ, ACTN4, STOM, EIF3H, TPM4, EPHA2, WNT5A, LIMA1, APOH, SDHA

Column: 41467_2020_15303_MOESM23_ESM.xlsx-Supplementary_Figure_1-116_114; 41467_2020_15303_MOESM23_ESM.xlsx-Supplementary_Figure_1-117_114
Genes (252): ARF4, RAB5C, CD99, NUMA1, MRC2, ALDH18A1, PHB2, ACTN4, CD58, TADA2A, MET, DCD, MYH9, BCAP31, MYADM, AHSG, SF3B1, RAB10, MSH2, NPR3, LRP1, EEF2, HM13, PELO, ECE1, PCBP1, NPM1, RAB1B, B3GALT4, MICA, RTN4, SMOC1, CD9, FLNC, CALR, APOH, H2AX, HNRNPK, CD55, DDX5, HSD17B10, PRKDC, TMOD3, EPHA4, NONO, MEGF9, TUFM, VDAC2, JAGN1, EPHB4, DDX3X, ANXA1, NAA10, FLNA, CLMP, G3BP1, ACACA, STAT1, HNRNPM, LAMC1, HSPB1, CDCP1, FAS, BTAF1, TPM1, RHOA, SERPINE1, EIF3B, HBB, MCAM, SND1, CD109, SFPQ, AGPS, GAS1, SCRIB, PHB1, NEGR1, MCM6, WLS, PXDN, UBE2M, EPHB2, NRP1, TRIO, SMC4, PTK7, EWSR1, MYL6, HUWE1, IGF1R, PDIA3, PDIA4, STOM, SRP68, FOLR1, PRDX1, PSMG1, AIFM1, TLN1, MAP4, CSRP1, MLH1, KHSRP, LAMP1, ACLY, AXL, DAG1, CKAP4, LMNA, BST2, EMD, SLC30A1, CPT1A, PCCB, RACK1, SDHA, RAB5A, RAB14, ACTN1, DPM3, CD44, ENPP1, PTPRF, G6PD, TSFM, EFNB2, CALD1, PDIA6, IGF2R, GANAB, PTGFRN, MPZL1, VASP, DDX21, HTRA1, RBP2, ABCF1, TMX1, COPB1, MYOF, TPR, DDX6, ARCN1, COTL1, ARF5, PVR, NKRF, BCAM, BASP1, KIF5B, PLEC, LDHA, PPIB, ITIH2, VDAC3, PPIA, PTGR1, RPN1, ALCAM, LMAN2, EGFR, CAPZB, TPBG, HNRNPU, ANXA2, GTF2I, MGST1, TPM2, NSUN2, TKT, XRN2, CD276, EIF3G, RPL14, CD47, UQCRC2, PLAUR, PRDX2, RGS11, SNRPD2, LAMA4, TPM4, ARF1, PGAM5, EDIL3, S100A6, PSMD3, SSBP1, WNT5A, CD59, PCNA, FLOT2, RCC2, PTPRJ, ANXA6, LIMA1, PCCA, TIMM50, KPNB1, MCM7, CBS, SLC44A1, FN1, GGT1, ADAM9, DSG2, TECR, LDLR, ANO6, EEF1A1, HSPA9, EIF3H, FLNB, MYH10, ASPH, MCCC1, PODXL, LTBP2, CCN1, SDC2, NPTN, P3H1, MCM5, TFRC, RAN, PRDX6, MCM3, MATR3, EPHA2, TPM3, GPC1, DDOST, SPTBN1, CHD4, TES, RBM15, ANKH, DHX9, ALG9, PTPRK, C6orf58, P4HB, CD151, EEF1G, VASN, HADHA, ODR4, PABPC3, L1CAM, FBN1, SCN2A

Column: 41467_2020_15303_MOESM4_ESM.xlsx-Feuil1-Unnamed_6
Caption: exposure was unchanged or even decreased upon inhibition of CME (Clathrin-Mediated Endocytosis; Supplementary Fig. **1**)  Supplementary Data 1
Genes (533): NKRF, DNMT1, CD59, EFNB2, VASP, NAA10, RAB5C, HNRNPM, ANXA6, ANLN, NPTN, NOLC1, RPN1, GGT1, CD9, L1CAM, PCCB, AGRN, ACTN1, AHSA1, NUMA1, MYOF, TLN1, PRAF2, TBL2, PRDX2, WDFY3, SNRPD2, SF3B2, HBB, CKAP4, ARF1, HMGN1, HM13, SFXN1, ELAVL1, UBXN1, ITIH2, EPHA4, PHF5A, SDC2, SLC30A1, TF, DHX9, PDIA4, PSMD8, RCE1, NIPBL, COPB1, SULF2, ECPAS, MCM7, MCM3AP, UBE2M, PRDM2, PHGDH, SND1, CROCC, TUFM, RBM22, ABCF1, SPECC1, DCN, LAMP2, HADHA, MYH10, SAFB, MARK4, ARHGAP45, RIMS2, ARMC2, MYL6, SRR, PTK7, CEP63, MYOZ3, RBM15, PGK1, WLS, NONO, SERPINE1, ATP5ME, SMC4, WNT5A, TPBG, TPM3, MRI1, ALPK1, CD63, DLD, CD276, TWF1, DHX35, MATR3, PPIB, ADAM9, DGKK, EPHB2, SMOC1, KIF1C, PLPP2, CD55, NCOA7, KANK2, FOXK1, ELP1, PXDN, NSD3, SMYD4, P4HB, LRP6, AIFM1, ANO6, HAUS6, FKBP4, GRM1, JAGN1, PMF1, PTPRJ, MORC2, PPIA, G3BP1, RPN2, ACTN4, TADA2A, TPM1, LAMC1, DDX21, ACLY, ADRM1, TMCO1, ACTB, ALG9, FLOT2, ENPP1, RACK1, PCCA, PODXL, MAP1A, STAT1, EEF2, TPR, THRB, TDRD6, SMC2, MGST1, DAPP1, CLDN1, CTDP1, SLC25A6, NEGR1, ODR4, ASPH, ALCAM, TFPI2, HK1, MCM2, HERC1, GAB3, PCBP1, GPX8, PABPC4, IGF1R, KCNC1, PTBP1, ANKH, RAB10, TRIO, MCAM, DDX5, PTGR1, PABPC3, IGF2R, MCM6, CDCP1, HAUS4, ANXA5, KRT8, PLEC, FOLR1, APOB, CD99, TXLNG, ATP7B, ERP29, APOH, FAT1, RAB14, G6PD, PHEX, ITIH1, EPHB4, BRSK1, SYPL1, STT3B, RAB5A, C6orf58, CENPE, CAV1, ARL8B, TSFM, RAB2A, NRP1, EPHA2, RFC2, SCRIB, PCNT, HNRNPU, CSMD3, CHD4, XRN2, DSC3, AKIP1, FHL3, MYH9, AHSG, HELLS, TLE3, CIP2A, MACF1, CCN1, MCM5, TGM2, WWC1, SYT2, RAD50, NPR3, CHKA, EGFR, DAG1, IMPG1, PHB1, DDX10, PRDX6, UBA1, OGDHL, FES, HSPA9, MAP4, RHOA, TRAP1, PSMD3, DRG1, MGST3, SBDS, TENM2, BSN, MYADM, FBXL7, LAMA2, MPI, CBLN4, GANAB, MICB, STIP1, CNBP, RWDD3, VDAC3, TLN2, SYNE2, TTC7A, RAB1A, EDIL3, PRDX1, EIF3I, IGFBP5, CLMP, SDHA, TMX1, HEG1, PRKDC, SNX17, STOM, EPPK1, FAS, MRC2, MLC1, XRCC5, GPD2, ACOT9, EWSR1, DDOST, LAMP1, SLC44A1, UQCRC2, PARP1, PAIP2, SLC31A1, ADARB2, IPO9, VASN, NAA20, SRPRA, SUSD5, NWD2, BTAF1, MEGF9, ALDH18A1, MTA1, CD151, PTPRS, PELO, CD44, GPC1, PTF1A, MPZL1, SVEP1, EMC1, TKT, RAB5B, CALR, AP2B1, MISP, SRP68, PVR, SSNA1, RAB43, BASP1, EBF1, EIF3H, CDH11, PREX1, RAB6A, FN1, SFPQ, ROBO1, PTPRT, IPO5, SPTBN1, HSPB9, HERC2, CD40LG, PLAUR, DDX6, FHL1, RBM26, DDX1, ALYREF, HOOK3, RTN4, CALU, CPT1A, HNRNPK, AJM1, S100A6, FLNC, DDX3X, ARF5, ARF4, SRRT, CD47, MLH1, GMPR2, SF3B3, PCBP2, VDAC1, DSG2, MROH6, RASEF, IKBIP, SF3B1, GBF1, FLNB, LIMA1, DCD, HUWE1, EFNB1, AXL, AKAP9, KHSRP, EEF1G, WNK1, CAPZB, RPL14, ANXA1, EMD, H2AX, NSUN2, ARCN1, ACACA, CDK6, EXOC2, ITIH4, ANXA2, COX8A, SYNE1, SCN2A, FBN1, PDIA6, PEX5, PIAS2, BTF3, ATM, TYW5, KANK4, AP2M1, CDC37, RBP2, COPA, MGMT, EIF3A, WDR89, TOP2B, TMED2, EIF3B, POLR3B, HNRNPC, YLPM1, TMOD2, MYO10, MSH2, HACL2, CSRP2, CKAP5, CD58, LDHA, POLR1E, ASPM, SAV1, PON3, SRRM1, PGAM5, TES, EXOC6, ACSL4, PTPRK, AFG1L, KPNB1, RAB4A, PCLO, SEC62, CSE1L, RAB28, MICA, RAN, CSRP1, ACTG1, LMNA, APEX1, BPTF, MAEA, MAGT1, AGPS, EEF1A1, HSPB1, GPRASP2, DDX18, SLC25A27, BCAM, LRP1B, RPTOR, CASP4, MATN4, SSBP1, LTBP2, MPRIP, ECE1, SHC1, PHB2, RGS11, MET, PRPF31, ITPR1, NPM1, DRC7, P3H1, RCC2, BST2, NSD1, CALD1, TPM4, MTDH, ADAR, BCAP31, PSD2, TANC2, DFFA, PTGFRN, SNX29, USE1, RAB1B, SPEG, RAB13, PTPRF, DPM3, EIF3G, CBS, LMNB1, PSMG1, ICAM1, TIMM50, GCN1, RRBP1, HTRA3, ITPKB, APOBR, PLP2, LRP1, NUP93, KIF5B, ACAA1, MCM3, COX5B, TECR, PCNA, PDIA3, COTL1, ABCA3, B3GALT4, TFRC, KRT7, VDAC2, RBM14, ACSL3, TMOD3, CCT6A, TPM2, LDLR, LAMA4, GAS1, HTRA1, LMAN2, FLNA, DHX15, RBM46, USP9X, HSD17B10, LAMB1, CD109, GTF2I, STC1, MCCC1, BRWD3
